Source: Rummagene, which extracts columns of genes from supplementary tables. Genes are given as human symbols even where the study used another organism, and not in the table's order.

Genes (10): AKAP12 CDH2 CHL1 KIT KPNA2 SERTM1 SH3D19 SPRY2 TCEAL7 WASF3
Column: 12967_2018_Article_1640.nxml--mRNA
Caption: plotted using Cytoscape 3.5.1. Overall, 8 miRNAs (6 up-, and 2 down-regulated, Table 2), **4**  mRNA in ceRNA network of BCCDH2KPNA2SH3D19TCEAL7WASF3SPRY2AKAP12CHL1KITSERTM1

Genes (6): CDH2 KIT KPNA2 SERTM1 SPRY2 WASF3
Column: 12967_2018_1640_MOESM1_ESM.docx-1-mRNA_1
Caption: targeted by miRNAs were extracted to establish the lncRNA–miRNA–mRNA ceRNA network. The relationships among **1**  Additional file 1. miRNAs targeting lncRNAs and mRNAs ofBC, as well as the prognostic value of the lncRNAs obtained from the univariate Cox’s analysis

Paper: PMC6161429
